Source: Rummagene, which extracts columns of genes from supplementary tables. Genes are given as human symbols even where the study used another organism, and not in the table's order.

Genes (2319): A4GALT, AACS, AAMDC, AAMP, ABCC10, ABCC3, ABCG1, ABCG2, ABHD12, ABHD8, ABL2, ABT1, ACAD10, ACADS, ACAP3, ACE, ACER3, ACIN1, ACO1, ACOT1, ACOT2, ACOT4, ACOT9, ACOX1, ACP1, ACP2, ACP5, ACP6, ACSL4, ACSL5, ACSM3, ACSS2, ACTB, ACTG1, ACTN1, ACVR2A, ACYP2, ADAM15, ADAM28, ADAMTS6, ADAMTSL4, ADCK1, ADGRE2, ADGRV1, ADH5, ADO, ADORA1, ADORA2B, ADPRS, ADTRP, AFG1L, AFMID, AGAP3, AGGF1, AGO1, AGO2, AGO3, AGPAT1, AGPAT2, AGPAT3, AHI1, AIMP2, AK4, AKAP1, AKAP7, AKAP8, AKIRIN2, AKR1A1, AKR7A2, ALAS1, ALCAM, ALDH1A1, ALDH2, ALG1, ALG14, ALKBH2, ALKBH3, ALKBH7, ALOX5, ALPK3, ALYREF, AMMECR1L, AMOTL1, ANAPC10, ANAPC13, ANG, ANGPT4, ANGPTL4, ANKRD28, ANKRD52, ANKRD6, ANKRD9, ANKS1A, ANO5, ANP32B, ANPEP, ANXA1, ANXA2, ANXA4, ANXA5, AOC3, AP2S1, AP3M1, AP5S1, APBB2, APH1B, APLP2, APOC1, APOE, APOL1, APOL4, APOO, APOOL, AQP3, AQP8, ARAF, ARF3, ARF4, ARF5, ARF6, ARFGAP3, ARFIP2, ARG2, ARHGAP10, ARHGAP18, ARHGAP21, ARHGAP32, ARHGAP6, ARHGDIA, ARHGEF28, ARHGEF40, ARHGEF7, ARID5A, ARID5B, ARL17B, ARL3, ARL4A, ARL6IP6, ARL8B, ARPC2, ARPC3, ARPC5L, ARPP19, ARRB1, ARRDC2, ARRDC4, ARSB, ARV1, ASAP1, ASB1, ASB9, ASCC1, ASNSD1, ASPHD2, ASPSCR1, ATAD3A, ATF3, ATF4, ATG101, ATG13, ATG3, ATG4B, ATG4D, ATL3, ATP13A3, ATP1A1, ATP5F1B, ATP5F1C, ATP5MC1, ATP5MC3, ATP6AP1, ATP6V0B, ATP6V0D1, ATP6V0E1, ATP6V1A, ATP6V1D, ATP6V1E1, ATP6V1F, ATP6V1G1, ATPAF2, ATXN1, ATXN3, AUP1, AVEN, AVPI1, AXL, AZI2, AZIN1, B3GALNT1, B3GALT6, B3GNT5, B3GNT7, B4GALT2, B4GALT3, BACH1, BAG1, BAG3, BAK1, BANF1, BASP1, BATF3, BAX, BAZ1B, BBC3, BCAR1, BCAS2, BCKDK, BCL2A1, BCL2L12, BCL3, BCR, BHLHE40, BHLHE41, BID, BIN3, BLOC1S3, BLOC1S6, BLVRA, BLVRB, BMP2K, BMP6, BNIP1, BOLA1, BOP1, BORCS7, BPHL, BPNT2, BRAP, BRAT1, BRD9, BRIX1, BRMS1, BST2, BTBD19, BTG3, BTN2A2, C11orf58, C11orf65, C12orf76, C17orf58, C19orf12, C1GALT1C1, C1QA, C1QB, C1QBP, C1QC, C1orf159, C1orf162, C1orf174, C1orf52, C3AR1, C5AR1, C8B, C8orf33, C8orf82, C9orf85, CA2, CACYBP, CADM1, CALM2, CALU, CAMK1D, CAMP, CAMTA1, CAPG, CAPN2, CARD19, CARS1, CASP1, CASP4, CATSPER2, CAVIN3, CBR1, CBR4, CC2D1B, CCDC112, CCDC12, CCDC174, CCDC183, CCDC22, CCDC32, CCDC6, CCDC74A, CCDC85C, CCDC86, CCDC88A, CCDC9, CCDC9B, CCL2, CCND1, CCNH, CCNL1, CCNQ, CCR1, CCRL2, CCT2, CCZ1, CD109, CD151, CD163, CD164, CD274, CD276, CD300A, CD300C, CD300E, CD40, CD44, CD58, CD5L, CD63, CD69, CD74, CD81, CD83, CD86, CD9, CDC26, CDC34, CDC42, CDC42BPB, CDC73, CDCA4, CDCP1, CDK14, CDK16, CDK18, CDK2, CDK2AP1, CDK5RAP3, CDK6, CDKL5, CDKN1A, CDV3, CEACAM3, CEBPA, CEBPG, CECR2, CELA2B, CELF1, CENATAC, CENPP, CENPV, CEP170, CEP20, CERS6, CERT1, CES2, CFAP119, CGGBP1, CHCHD6, CHD1L, CHD2, CHD4, CHID1, CHML, CHMP1B, CHP1, CHTF18, CIAO2A, CIAO3, CIITA, CILK1, CIMAP1B, CIRBP, CITED2, CLCF1, CLCN6, CLDN7, CLEC10A, CLEC4M, CLEC9A, CLIC2, CLIC4, CLIP2, CLPB, CLPTM1, CLTA, CLTB, CLTC, CMAS, CNDP2, CNEP1R1, CNIH4, CNOT9, CNP, CNPY3, COA4, COASY, COG3, COG7, COL8A2, COLEC12, COLGALT1, COMMD10, COMMD4, COMMD9, COMT, COPRS, COPS7A, COPS8, COQ2, COQ5, COQ6, COQ7, COQ9, CORO1B, CORO1C, CORO2A, COTL1, COX19, COX5A, COXFA4L3, CPA1, CPEB2, CPNE2, CPNE8, CPVL, CREB3, CREB5, CREG1, CREM, CRIM1, CRLS1, CRTAP, CRYGS, CSF1, CSKMT, CSNK2A2, CSRNP2, CSRP1, CST3, CSTB, CTDSP2, CTDSPL2, CTNNB1, CTNND1, CTNS, CTPS1, CTSB, CTSC, CTSL, CTSZ, CTTNBP2, CTU1, CUEDC1, CUTC, CXADR, CXCL1, CXCL16, CXCL2, CXCL3, CXCL8, CXorf38, CYB5A, CYB5D2, CYB5R2, CYB5R3, CYC1, CYFIP1, CYP20A1, CYP27A1, CYP2S1, CYRIA, CYSTM1, CYYR1, DAB1, DAB2, DAPK3, DARS1, DBI, DBR1, DCTN4, DCTN6, DCTPP1, DCUN1D3, DDHD1, DDIT3, DDO, DDX23, DDX28, DDX49, DDX50, DDX56, DECR1, DEDD, DEF8, DEFB1, DEGS1, DEPDC5, DESI1, DESI2, DEXI, DGAT2, DGCR6, DGLUCY, DHDDS, DHDH, DHODH, DHRS9, DHX36, DHX58, DHX9, DIMT1, DIS3L, DISP1, DIXDC1, DLAT, DLG1, DLG4, DMAC2, DNAAF5, DNAAF9, DNAJA1, DNAJB12, DNAJB5, DNAJB6, DNAJC2, DNAJC3, DNAJC5B, DNAJC6, DNASE1L3, DNASE2, DNTTIP1, DNTTIP2, DOCK10, DOCK11, DOCK2, DOCK4, DOLK, DOLPP1, DOT1L, DPAGT1, DPH3, DPH7, DPM1, DRC8, DRG1, DSE, DST, DTD1, DTWD1, DTX2, DTX3L, DTX4, DUS3L, DUSP1, DUSP10, DUSP2, DUSP3, DUSP4, DUSP6, DYNC1H1, DYNLL1, DYNLL2, DYNLRB1, DYRK3, DZIP1L, E2F6, EAF1, EBI3, ECM1, EDEM2, EDRF1, EEF1AKMT4, EEF1E1, EEIG2, EFHD2, EFNB1, EFTUD2, EGR2, EHBP1L1, EHD4, EI24, EIF1, EIF1AD, EIF1AX, EIF1B, EIF2AK1, EIF3B, EIF3J, EIF4A1, EIF4A3, EIF4E, EIF4E2, EIF4EBP1, EIF4ENIF1, EIF5, EIF5AL1, EIF5B, EIF6, EIPR1, ELF2, ELL, ELMO3, ELOF1, ELOVL1, ELP5, EMC6, EMC7, EML4, EMP1, ENDOG, ENG, ENO1, ENOSF1, ENSA, ENTPD1, ENTPD4, ENY2, EOGT, EOLA1, EP400, EPB41L1, EPB41L2, EPB41L3, EPS8, EPSTI1, ERCC1, ERGIC3, ERLIN2, ERMAP, ERO1B, ERP44, ERRFI1, ESD, ESRRA, ETF1, ETFA, ETNK1, ETS2, ETV6, EVA1B, EXD2, EXOSC5, EXTL2, EYA3, EZH2, F2RL2, F8A1, FABP3, FABP4, FABP5, FADS3, FAHD1, FAM110B, FAM111A, FAM162A, FAM174A, FAM193A, FAM234B, FAM3C, FAM89A, FANCA, FARP1, FARSB, FASN, FASTKD1, FBH1, FBP1, FBXL12, FBXL15, FBXL17, FBXO10, FBXO25, FBXO28, FBXO33, FBXO34, FBXO42, FBXO45, FBXO6, FBXO8, FCER1G, FCGR1A, FCGR2A, FCGR2C, FCGRT, FCHO1, FDPS, FDX1, FEZ2, FFAR4, FGD5, FGFRL1, FHOD1, FIBP, FICD, FIG4, FILIP1L, FKBP15, FKBP5, FKTN, FLCN, FLNB, FLT1, FLT3, FLVCR2, FMNL2, FMNL3, FN1, FNDC3B, FOLR3, FOS, FOSB, FOSL1, FOSL2, FOXRED1, FPGS, FPR1, FPR3, FRMD4A, FRRS1, FSD1L, FTH1, FTL, FUCA1, FUNDC1, FXR2, FYRD1, FZD5, FZR1, G0S2, G2E3, GAB3, GABARAPL1, GABPB1, GADD45B, GADD45GIP1, GALE, GALK1, GALK2, GALNT1, GALNT10, GALNT12, GAN, GAPDH, GAS2L3, GAS7, GATAD2A, GATB, GBA1, GBE1, GBGT1, GBP3, GBP7, GCHFR, GCN1, GDF15, GDPGP1, GEM, GEMIN5, GGA1, GGA2, GK, GKAP1, GLA, GLB1, GLDN, GLIPR2, GLRX, GLRX2, GLUL, GMEB1, GMFB, GNA11, GNA12, GNA13, GNA15, GNAS, GNB1, GNB2, GNG10, GNG12, GNG5, GNL3, GOLGA8A, GOLGB1, GOLIM4, GOLM1, GOLPH3, GOLT1B, GON4L, GORASP1, GORASP2, GOSR1, GPATCH11, GPATCH2L, GPATCH4, GPI, GPNMB, GPR107, GPR108, GPR143, GPR183, GPRIN3, GPS2, GPSM3, GPX1, GPX4, GPX7, GRB10, GRHPR, GRIK1, GRN, GRPEL1, GSE1, GSN, GSTM2, GSTM4, GSTO1, GSTP1, GSTZ1, GTF2B, GTF2E2, GTF2F1, GTF2H2, GTF2IRD1, GTF3C2, GTF3C6, GYPC, H1-2, H2AC8, H2BC12, H3C13, HADHB, HAGH, HAGHL, HARS1, HAUS5, HAVCR2, HBEGF, HBS1L, HCAR2, HCAR3, HCCS, HCFC2, HCK, HDAC11, HDGF, HDHD5, HDLBP, HEATR5B, HERPUD1, HES4, HES6, HEXA, HEXB, HIBADH, HIP1, HIRA, HIVEP1, HK1, HK3, HLA-DPA1, HLA-DQA1, HLA-DQB1, HLA-DRA, HLA-DRB1, HLA-DRB5, HLTF, HMBS, HMG20B, HMGA1, HMOX1, HNMT, HNRNPA3, HNRNPAB, HNRNPH1, HOMER1, HOOK3, HORMAD2, HP, HPS1, HPS4, HPS5, HRH1, HS1BP3, HSD11B1L, HSD3B7, HSP90AA1, HSP90AB1, HSPA5, HSPB1, HSPBAP1, HSPE1, HTATIP2, HTT, HUS1, HUWE1, HYPK, ICAM1, ICMT, IDH3A, IDH3B, IDO1, IDO2, IER3IP1, IFFO2, IFI30, IFI44L, IFI6, IFIT2, IFNGR2, IFNLR1, IFRD1, IFRD2, IFT27, IFT52, IFT74, IGFBP2, IGSF6, IKBKB, IKBKG, IL10, IL13RA1, IL15, IL18, IL1A, IL1B, IL1RN, IL27, ILKAP, IMMP2L, IMP4, IMPACT, INAFM1, INHBA, INPP1, INPP5B, INTS11, IPO13, IQGAP1, IQGAP3, IQSEC2, IRAK1, ISG15, ISOC2, ITCH, ITGA3, ITGAX, ITGB8, ITIH5, ITPA, IVNS1ABP, IWS1, JDP2, JKAMP, JMJD6, JPH4, JPT1, JPT2, JUN, JUND, KALRN, KAT2A, KAT5, KAZALD1, KCNA10, KCNE1, KCNMB1, KCNN3, KCTD11, KCTD3, KCTD5, KDELR2, KDM1B, KDM4B, KDM6B, KDM8, KIAA0319L, KIF13A, KIF16B, KIFC3, KIRREL3, KLF12, KLF3, KLF4, KLF6, KLF7, KLHDC8B, KLHL12, KLHL18, KLHL2, KLHL28, KLHL29, KLHL6, KMO, KMT2D, KMT5A, KPNA2, KPNA4, KPNA5, KRABD5, KRI1, KYNU, L3MBTL2, LACTB, LAGE3, LAMC1, LAMTOR1, LAMTOR3, LAPTM4A, LAPTM5, LARP4, LCMT1, LCORL, LCP2, LDLR, LDLRAD3, LEKR1, LENG1, LEO1, LEPROT, LGALS2, LGALS3, LGALS3BP, LGMN, LIAS, LILRA6, LILRB3, LILRB4, LIMA1, LIMK1, LIMS2, LIN54, LMAN2, LMAN2L, LMNA, LMNB2, LMO7, LOC102724023, LOC102724594, LONRF3, LPAR1, LPAR3, LPCAT2, LPIN2, LPL, LRFN4, LRMDA, LRPAP1, LRRC18, LRRC27, LRRC28, LRRC42, LRRC47, LRRC61, LRRFIP2, LRWD1, LSG1, LSM10, LSM14B, LSM4, LSP1, LTA4H, LTAP1, LTBP2, LTBR, LUC7L2, LUZP1, LY6E, LY96, LYL1, LYN, LYPLA2, LYRM2, LYSMD2, LYZ, MACC1, MACO1, MACROH2A1, MAD1L1, MAD2L1BP, MAD2L2, MAF, MAFG, MAIP1, MALSU1, MAML3, MAMLD1, MAN1A1, MAN2B2, MAP1LC3C, MAP1S, MAP2K1, MAP3K1, MAP3K13, MAP3K8, MAP4, MAP7D1, MAPKAP1, MAPKBP1, MAPRE2, MARCHF10, MARCHF2, MARCKSL1, MARCO, MARK4, MAT2A, MBD2, MBTPS1, MC1R, MCEMP1, MCL1, MCM5, MCOLN2, MCRIP2, MCTS1, MCUR1, ME3, MEA1, MECP2, MED13, MED18, MED19, MED20, MED8, METAP1D, METRN, METTL1, METTL15, MFSD12, MFSD2A, MGAT1, MGLL, MGST1, MGST3, MIB2, MICAL1, MIF4GD, MIIP, MINPP1, MITF, MKRN2OS, MLEC, MLF1, MLLT1, MLPH, MLST8, MLX, MMADHC, MMD, MMP14, MMP19, MNMIP1, MOB1B, MOB3A, MOB3B, MOCOS, MORC3, MORF4L1, MORF4L2, MPC2, MPEG1, MPP1, MPP7, MPRIP, MPST, MPV17, MPV17L2, MPZL1, MRC1, MRFAP1, MRGBP, MRPL14, MRPL15, MRPL16, MRPL19, MRPL3, MRPL35, MRPL37, MRPL38, MRPL39, MRPL47, MRPL49, MRPL50, MRPL52, MRPL55, MRPS10, MRPS27, MRPS34, MRPS5, MRRF, MRTFB, MRTO4, MS4A4A, MS4A7, MSR1, MTCL2, MTDH, MTERF3, MTHFD1L, MTHFR, MTIF3, MTMR11, MTMR4, MTOR, MUC12, MUSK, MUTYH, MYADM, MYB, MYD88, MYDGF, MYO5A, MYO6, MYO7B, MYO9A, MYO9B, MYOG, MZT1, NAA10, NAA20, NAA50, NAB1, NABP1, NACA, NAGA, NAGK, NAGPA, NAIP, NANS, NAP1L4, NAPA, NARS1, NAT10, NAV1, NBEAL1, NBPF1, NCF2, NCKAP1L, NCKAP5L, NCOA5, NCOR2, NDRG1, NDST1, NDUFA10, NDUFB5, NDUFS3, NDUFV1, NDUFV2, NECAP1, NECAP2, NECTIN2, NEK3, NEK6, NETO2, NFE2L1, NFKB1, NFKBIA, NFKBIE, NFKBIZ, NFU1, NGRN, NHLRC3, NID1, NIF3L1, NINJ1, NIPSNAP2, NKAPD1, NKIRAS2, NLRC4, NLRP4, NMB, NME1, NME4, NOAZFP, NOCT, NOD2, NOL10, NOL7, NOP14, NOP16, NPC2, NPHP3, NPHP4, NPIPA3, NPIPB12, NPIPB15, NPIPB3, NPIPB5, NPIPB6, NPL, NQO1, NR1D1, NR1H2, NR1H3, NR4A1, NR4A2, NRARP, NRBF2, NRBP1, NRIP3, NRP1, NRP2, NRROS, NSD2, NSMCE2, NSRP1, NSUN3, NSUN7, NT5C3B, NT5DC2, NTRK3, NUBP1, NUBPL, NUDC, NUDCD2, NUDT16, NUDT2, NUDT22, NUDT4, NUP214, NUP37, NUP42, NUPR1, NUS1, NXF1, OARD1, OAS1, OAS2, OASL, OAZ1, OBI1, OCRL, ODF2, OGFR, OGFRL1, OLR1, ORC6, OS9, OSBP2, OSBPL1A, OSCAR, OSER1, OTUD1, OXA1L, OXR1, OXSR1, P2RX4, P4HA1, P4HB, PA2G4, PABIR1, PABPC1, PABPC4, PACS2, PADI4, PAFAH1B3, PAIP1, PAK1IP1, PANK3, PARP12, PARP6, PARP8, PARVG, PBX3, PC, PCBD1, PCBP1, PCCA, PCGF1, PCGF5, PCGF6, PCNP, PCOLCE2, PDCD11, PDCD6IP, PDCL, PDE1B, PDE3B, PDE4A, PDE4B, PDE4DIP, PDE9A, PDK3, PDLIM1, PDLIM4, PDLIM5, PDLIM7, PDP2, PDRG1, PDXDC1, PDXK, PDZD11, PDZD8, PEA15, PEDS1, PEF1, PELI1, PEPD, PER2, PEX19, PFDN1, PFDN2, PFDN4, PFKL, PGCKA1, PGD, PGK1, PGP, PGRMC1, PHACTR1, PHC1, PHF10, PHF12, PHF13, PHF20, PHF5A, PHLDA1, PHLDA3, PI4K2A, PIAS3, PICALM, PID1, PIEZO1, PIGC, PIGG, PIGH, PIGS, PIH1D1, PIK3CG, PIK3R5, PILRA, PIM3, PIP5K1A, PIPOX, PITPNA, PITPNC1, PKM, PKNOX1, PKP2, PLA2G15, PLAAT3, PLAU, PLAUR, PLB1, PLCD3, PLD3, PLEK2, PLEKHA3, PLEKHA6, PLEKHA7, PLEKHG2, PLEKHJ1, PLEKHM2, PLEKHO1, PLEKHO2, PLGRKT, PLIN2, PLIN3, PLK2, PLOD3, PLPBP, PLPP1, PLPPR3, PLSCR1, PLXDC2, PLXNA1, PLXND1, PMAIP1, PMP22, PNMA1, PNO1, PNP, PNPLA2, PNPLA4, PNPLA6, POFUT1, POLE4, POLG, POLK, POLR1E, POLR2D, POLR3H, POP5, POP7, POR, PORCN, POU2F2, POU5F1B, PPARG, PPARGC1B, PPFIBP1, PPIA, PPIF, PPIH, PPM1G, PPP1CA, PPP1R14B, PPP1R15A, PPP1R15B, PPP2R3A, PPP4R1, PPP6R2, PPP6R3, PPRC1, PPT1, PRCC, PRDX1, PRDX4, PRDX5, PRELID1, PRELID3A, PRKCSH, PRKRIP1, PRMT9, PROCR, PRPF18, PRR14, PRR15, PRRC2C, PRRT3, PRSS36, PRUNE2, PRXL2C, PSAP, PSMA4, PSMA6, PSMA7, PSMB6, PSMB7, PSMC1, PSMD14, PSMD2, PSMD3, PSMD6, PSMD8, PSMD9, PSME3, PSME4, PSMF1, PSMG1, PSMG3, PTAFR, PTBP1, PTBP2, PTBP3, PTCD3, PTCRA, PTEN, PTGER3, PTGER4, PTGES2, PTGS1, PTMS, PTP4A2, PTPMT1, PTPN2, PTPN6, PTPRE, PTS, PUM2, PUS1, PVR, PYGB, PYURF, QKI, QPCT, QPCTL, QTGAL, R3HCC1L, RAB10, RAB11A, RAB11FIP4, RAB13, RAB1A, RAB20, RAB24, RAB2A, RAB31, RAB32, RAB34, RAB4A, RAB5IF, RAB7B, RAB8B, RAC1, RAD18, RAD23B, RAD51B, RAD51C, RAD54B, RALA, RALGAPB, RAMACL, RAN, RANBP1, RAP1GDS1, RAP2A, RAPGEF1, RARG, RASA1, RASAL2, RASGEF1B, RASL11B, RASSF8, RB1CC1, RBKS, RBL1, RBM25, RBM3, RBM47, RBM6, RBM8A, RBP4, RBSN, RCCD1, RCHY1, RCL1, RDX, REEP3, REEP5, REEP6, RELB, REPIN1, REPS1, RETREG1, RETSAT, RFX2, RGCC, RGPD2, RGS2, RHBDD2, RHBG, RHEB, RHOB, RILP, RILPL2, RIPK1, RIPK2, RIPOR1, RIPOR3, RIT1, RLF, RMDN3, RNASE6, RNASEK, RND3, RNF10, RNF113A, RNF114, RNF115, RNF123, RNF126, RNF13, RNF130, RNF135, RNF144B, RNF185, RNF19B, RNF2, RNF24, RNGTT, RNH1, RPA4, RPF1, RPF2, RPL36A, RPL39L, RPL4, RPL9, RPP25, RPP40, RPS19BP1, RPS6KA2, RPS9, RRAGA, RRAGC, RRBP1, RRP12, RRP36, RSL24D1, RSPH3, RSRC2, RTCA, RTL8B, RTL8C, RTN1, RTN2, RTN4, RTN4R, RTRAF, RUBCNL, RUFY1, RUFY3, RUFY4, RUNX1, RUSC1, RUVBL2, RWDD2B, RYBP, S100A10, S100A11, S100A13, S100B, SAC3D1, SAMD8, SAMM50, SAP130, SAP18, SAR1B, SASH1, SAT1, SAT2, SATB1, SAYSD1, SBDS, SCAMP1, SCAMP3, SCAMP4, SCAND1, SCAP, SCARB2, SCCPDH, SCD, SCRN3, SDC2, SDC4, SDCBP, SDHA, SDHAF1, SDHB, SEC11A, SEC11C, SEC13, SEC14L1, SEC23B, SEC61A2, SEC61B, SEC62, SECTM1, SEH1L, SELENON, SELENOO, SELENOS, SEMA4D, SENP3, SEPHS1, SEPTIN10, SEPTIN11, SEPTIN3, SERBP1, SERINC2, SERINC5, SERPINA1, SERPINA9, SERPINB6, SERPINB8, SERPINB9, SERPINE1, SERPINF1, SERPING1, SERTAD1, SERTAD2, SERTAD3, SET, SETD1B, SETD4, SETDB2, SF1, SF3B3, SFMBT2, SFPQ, SFT2D1, SGK1, SGMS1, SGMS2, SGTA, SH2B2, SH2B3, SH3BP2, SH3BP5, SH3GL1, SH3GLB1, SH3TC1, SHB, SHISA5, SHTN1, SIDT2, SIGLEC1, SIGLEC12, SIGLEC7, SIGLEC9, SIK1, SIK3, SIN3A, SIRPA, SKIL, SLC11A1, SLC15A2, SLC15A3, SLC16A10, SLC16A3, SLC19A1, SLC19A3, SLC1A5, SLC24A4, SLC25A29, SLC25A33, SLC25A35, SLC25A39, SLC25A40, SLC25A5, SLC25A51, SLC29A1, SLC29A3, SLC30A4, SLC31A1, SLC31A2, SLC33A2, SLC35B1, SLC35E3, SLC35F6, SLC37A2, SLC38A6, SLC3A2, SLC41A2, SLC41A3, SLC43A3, SLC47A1, SLC51A, SLC67A1, SLC6A12, SLC71A2, SLC75A1, SLC7A7, SLC7A8, SLC9A8, SLC9D1, SLCO2B1, SLCO4A1, SLF2, SMAD1, SMAD2, SMAP1, SMARCC1, SMARCD1, SMARCD2, SMCO4, SMG7, SMIM10, SMIM13, SMIM29, SMIM3, SMIM30, SMS, SMU1, SMUG1, SMURF1, SMYD3, SNAI1, SNAPC2, SND1, SNRNP40, SNRNP48, SNU13, SNX16, SNX2, SNX3, SNX5, SNX8, SOCS6, SOD1, SOD2, SOWAHC, SOX6, SP1, SP2, SPAG7, SPATA20, SPATS2L, SPDYA, SPDYE2B, SPECC1L, SPEF2, SPHK1, SPI1, SPINT1, SPIRE1, SPOCD1, SPOUT1, SPRED2, SQOR, SQSTM1, SRA1, SRC, SREBF1, SRGAP2, SRM, SRSF3, SRSF9, SS18, SS18L2, SSBP2, SSR2, SSR3, SSRP1, ST14, ST3GAL6, ST6GALNAC2, ST6GALNAC4, STAC, STAC3, STARD7, STARD8, STAT6, STK40, STRIP1, STX10, STX11, STX4, STYX, SUCLA2, SUCLG1, SUCLG2, SULT1A1, SUPV3L1, SUSD1, SUZ12, SYAP1, SYF2, SYK, SYNGR1, SYNGR2, SYNJ2BP, SYS1, SZRD1, SZT2, TACR2, TACSTD2, TAF12, TAF13, TAF1D, TAF6, TAGLN, TAGLN2, TANGO6, TAOK3, TAP2, TARBP1, TATDN3, TBC1D14, TBC1D2, TBC1D7, TBC1D8, TBC1D9B, TBCB, TBCK, TBX19, TBXAS1, TCEA2, TCEAL1, TCEAL3, TCEAL9, TCERG1, TCF7L2, TCIRG1, TCN2, TCTN2, TCTN3, TDRD3, TEC, TECPR1, TEF, TENT2, TENT4A, TEX30, TFCP2L1, TFEC, TFG, TFPI, TFRC, TGFBI, TGFBR1, TGIF1, TGM2, TGOLN2, TGS1, THAP11, THAP4, THAP5, THBD, THEMIS2, THOC2, THOC6, THUMPD3, TIMM17A, TIMM29, TIMM44, TIMM9, TIMMDC1, TIMP1, TIPE1, TIPE2, TKT, TLCD4, TLNRD1, TLR4, TLR8, TM4SF19, TM6SF1, TM7SF3, TM9SF3, TMBIM1, TMCO4, TMED5, TMED7, TMED9, TMEM106B, TMEM120A, TMEM123, TMEM131, TMEM140, TMEM144, TMEM147, TMEM150A, TMEM150B, TMEM163, TMEM164, TMEM167B, TMEM170A, TMEM178A, TMEM179B, TMEM181, TMEM184B, TMEM185A, TMEM191B, TMEM191C, TMEM219, TMEM242, TMEM248, TMEM254, TMEM273, TMEM33, TMEM39A, TMEM44, TMEM51, TMEM52B, TMEM53, TMEM59, TMEM60, TMEM62, TMEM70, TMEM71, TMEM74B, TMLHE, TMX2, TNFAIP2, TNFAIP3, TNFRSF12A, TNFSF13, TNIP2, TNIP3, TNNI2, TNNT1, TNPO1, TNRC6A, TNS2, TNS3, TOE1, TOLLIP, TOM1, TOMM22, TOMM34, TOMM40, TOP6BL, TOR1B, TOR2A, TOR4A, TP53BP2, TP53I11, TPGS1, TPM4, TPMT, TPP1, TPR, TPRA1, TPRG1, TRA2A, TRAF3, TRAF3IP2, TRAPPC12, TRAPPC2B, TRAPPC3, TREM1, TREM2, TRHDE, TRIB1, TRIM25, TRIO, TRIP11, TRIP6, TRIQK, TRIR, TRMT112, TRMT5, TRMT61B, TRNT1, TRPC4AP, TRPC6, TRPM7, TRPV2, TSG101, TSLIG1, TSLIG3C, TSPAN15, TSPAN4, TSPO, TSPOAP1, TSPYL1, TSR1, TST, TSTD2, TTBK2, TTF1, TTLL4, TTPAL, TUBA1A, TUBA1C, TUBB2A, TUBB4B, TUBB6, TUBE1, TUFM, TULP2, TULP4, TVP23B, TWF2, TXN, TXNDC12, TXNDC15, TXNL4A, TXNRD1, TXNRD2, TYMP, TYSND1, TYW1B, UBA1, UBA6, UBAP1, UBASH3B, UBB, UBC, UBE2B, UBE2D1, UBE2E1, UBE2E2, UBE2G1, UBE2K, UBE2M, UBE3B, UBE3C, UBOX5, UBXN11, UBXN2A, UBXN2B, UBXN4, UCK2, UCKL1, UGCG, UGDH, UHMK1, UIMC1, UNC119B, UPP1, UQCC4, UQCC6, UQCRC1, UQCRFS1, URGCP, UROS, USF2, USP18, USP24, USP25, USP30, USP32, USP36, USP40, USP42, USP45, USP47, USP54, UTP11, UTP14A, UTP3, UTRN, UTY, VAMP3, VAPA, VASH1, VASP, VAT1, VAV1, VCP, VDAC2, VDR, VEGFA, VENTX, VIM, VIRMA, VMO1, VPS25, VPS26A, VPS29, VPS35, VPS35L, VRK2, VRK3, VWA8, VWCE, WAC, WAPL, WASHC1, WASHC3, WASL, WBP11, WBP1L, WDFY1, WDFY4, WDR13, WDR18, WDR19, WDR81, WEE1, WFDC3, WTAP, XAB2, XBP1, XCR1, XIAP, XPO4, XRCC6, YARS1, YBX1, YBX3, YIF1A, YIF1B, YIPF1, YIPF3, YIPF6, YJU2B, YLPM1, YTHDF2, YWHAH, ZBTB24, ZBTB25, ZBTB43, ZBTB7C, ZC3H12A, ZC3H3, ZCCHC17, ZCCHC2, ZDHHC11B, ZDHHC4, ZEB2, ZFAND5, ZFAND6, ZFHX3, ZFP36L1, ZFTRAF1, ZFYVE1, ZHX1, ZMAT2, ZMAT3, ZMIZ1, ZMPSTE24, ZMYND12, ZNF133, ZNF143, ZNF174, ZNF181, ZNF195, ZNF22, ZNF248, ZNF25, ZNF250, ZNF263, ZNF274, ZNF277, ZNF280C, ZNF282, ZNF320, ZNF329, ZNF34, ZNF354B, ZNF41, ZNF43, ZNF440, ZNF444, ZNF446, ZNF469, ZNF490, ZNF497, ZNF529, ZNF532, ZNF569, ZNF581, ZNF622, ZNF641, ZNF652, ZNF653, ZNF668, ZNF69, ZNF696, ZNF697, ZNF706, ZNF746, ZNF761, ZNF768, ZNF775, ZNF789, ZNF799, ZNF821, ZNF845, ZPR1, ZXDB, ZYX
Column: NIHMS1624031-supplement-1624031_Supp_Tab4.xlsx-Cluster_58_SS2-Intermediate_Monocyte
Caption: SCN7A and glutamate receptor GRIA1 suggest alveolar fibroblasts are excitable cells with glutamatergic input (**Supplementary Table 4**)

Paper: PMC7704697 (part 30 of 30)
